Paper: PMC7616141
Source: Rummagene, which extracts columns of genes from supplementary tables. Genes are given as human symbols even where the study used another organism, and not in the table's order.

Column: EMS196868-supplement-Supplementary_information.pdf-32-Unnamed_6
Genes (8): CEBPB, CITED2, CX3CR1, IL10, MYCL, MYD88, PLCG2, TGFBR2
